Paper: PMC12838328
Gene lists read by software from the paper's tables and supplementary files (Rummagene). Names were converted to human gene symbols, whatever the organism studied; row order is not kept.

Column: animals-16-00350.nxml-Table_1-Antibody_Name
Genes (8): SYCP2 G3BP1 UCHL1 SOX9 ZBTB16 AKAP4 SMC3 DDX4

Column: animals-16-00350.nxml-Table_2-Target_Gene_Name
Genes (5): UCHL1 SMC3 AKAP4 G3BP1 SYCP2
